Paper: PMC11772552
Source: Rummagene, which extracts columns of genes from supplementary tables. Genes are given as human symbols even where the study used another organism, and not in the table's order.

Column: table_s1_jbmr_r1_ziae168.pdf-1-ACAN
Genes (71): ACAP2, ACAT2, ACBD3, ACBD6, ACLY, ACO1, ACO2, ACOX1, ACOX3, ACP1, ACP2, ACSBG2, ACSL1, ACSL3, ACSL4, ACTA1, ACTC1, ACTG1, ACTL6A, ACTN1, ACTN2, ACTN4, ACTR10, ACTR1A, ACTR2, ACTR3, ACVR1, ACY1, ACYP2, ADAM10, ADAM12, ADAM17, ADAM23, ADAM33, ADAM9, ADAMTS2, ADAMTS3, ADAMTSL1, ADCY2, ADCY9, ADD1, ADD3, ADGRA2, ADGRG6, ADK, ADPGK, ADRM1, ADSL, ADSS1, ADSS2, AFDN, AFG3L2, AFP, AGA, AGL, AGO1, AGO2, AGO3, AGPS, AHCY, AHCYL1, AHCYL2, AHNAK2, AHSG, AIDA, AIFM1, AIFM2, AIMP1, AK1, AK2, PAICS

Column: table_s1_jbmr_r1_ziae168.pdf-2-AKAP12
Genes (71): AKAP13, AKAP5, AKAP7, AKR1A1, AKR1B1, AKR1B10, AKR1E2, AKR7A2, AKT1, ALB, ALCAM, ALDH18A1, ALDH1A2, ALDH1A3, ALDH1L2, ALDH2, ALDH3A2, ALDH3B2, ALDH7A1, ALDH9A1, ALDOA, ALDOC, ALOX5, ALPL, AMDHD2, AMOTL1, AMPD2, ANAPC1, ANAPC2, ANAPC4, ANAPC5, ANAPC7, ANGPTL1, ANK3, ANKFY1, ANKMY2, ANKRD13A, ANKRD13C, ANO10, ANO5, ANP32A, ANP32E, ANPEP, ANTXR2, ANTXRL, ANXA1, ANXA11, ANXA2, ANXA4, ANXA5, ANXA6, ANXA7, ANXA8L1, AOAH, AOC3, AOX1, AP1B1, AP1G1, AP1M1, AP2A2, AP2B1, AP2M1, AP2S1, AP3B1, AP3D1, AP3M1, AP3S1, AP4B1, AP4E1, APAF1, APBB1IP

Column: table_s1_jbmr_r1_ziae168.pdf-3-APEH
Genes (68): API5, APMAP, APOA1, APOA4, APOB, APOC3, APOH, APPBP2, APRT, AQP1, AQP3, AQR, ARCN1, ARF3, ARF4, ARF5, ARF6, ARFGAP1, ARFGAP2, ARFGEF1, ARFGEF2, ARFIP1, ARFIP2, ARHGAP1, ARHGAP17, ARHGAP31, ARHGAP35, ARHGAP42, ARHGAP5, ARHGAP8, ARHGDIA, ARHGDIB, ARHGEF10, ARHGEF2, ARHGEF6, ARIH1, ARIH2, ARL3, ARL8A, ARL8B, ARMC6, ARMC8, ARPC1A, ARPC1B, ARPC2, ARPC3, ARPC4, ARRDC1, ARSA, ARSB, ARSH, ARSI, ARVCF, ASAH1, ASMTL, ASNS, ASPH, ATE1, ATG2A, ATG3, ATG7, ATIC, ATL1, ATL2, ATP10A, ATP11B, DCPH1, NAXE

Column: table_s1_jbmr_r1_ziae168.pdf-4-ATP11C
Genes (69): ABTB3, ATP13A1, ATP1A1, ATP1A2, ATP1A3, ATP1B1, ATP1B3, ATP2A1, ATP2A2, ATP2B1, ATP2B2, ATP2B4, ATP5F1B, ATP5F1C, ATP5ME, ATP5MG, ATP5PB, ATP5PD, ATP5PF, ATP5PO, ATP6AP1, ATP6AP2, ATP6V0A1, ATP6V0D1, ATP6V0D2, ATP6V1A, ATP6V1B2, ATP6V1C1, ATP6V1E1, ATP6V1H, ATP7A, ATP8A1, ATP8B2, ATP8B4, ATP9A, ATRN, B3GALT6, B9D1, BABAM1, BACE2, BAG5, BAIAP2L1, BASP1, BBOX1, BBS7, BCAN, BCAT1, BCR, BDH1, BDH2, BGN, BHMT2, BICD2, BIRC6, BLMH, BLOC1S1, BMPR1A, BMPR2, BMS1, BNIP2, BOP1, BPNT1, BRCC3, BRI3BP, BRIX1, BROX, BSG, BTAF1, BTF3

Column: table_s1_jbmr_r1_ziae168.pdf-5-BTF3L4
Genes (68): AKAP19, BKGD, BTN1A1, BTRC, BYSL, BZW1, BZW2, C17orf75, C1GALT1, C1GALT1C1, C1QBP, C1QTNF3, C1QTNF4, C1orf198, C2CD5, C5, CA12, CA2, CAB39, CAB39L, CACNA2D1, CACNA2D2, CACTIN, CACYBP, CAD, CADM1, CADM2, CALCOCO2, CALD1, CALR, CAMK2D, CAMK2G, CAMK4, CAND1, CAND2, CANT1, CANX, CAP1, CAPN1, CAPN2, CAPN6, CAPN7, CAPZA1, CAPZA2, CAPZB, CARMIL1, CARS1, CASK, CASKIN1, CASP6, CASQ2, CAT, CAV1, CBR3, CBS, CCDC47, CCDC80, CCDC88A, CCDC88B, CCN1, CCN2, CCNL1, CCT2, MYG1, QNG1, RIMOC1, RMC1, VPS35L

Column: table_s1_jbmr_r1_ziae168.pdf-6-CCT3
Genes (67): CCT4, CCT5, CCT6A, CCT7, CCT8, CCZ1, CD109, CD151, CD200, CD276, CD2AP, CD34, CD36, CD40, CD44, CD47, CD63, CD81, CD82, CD9, CDC16, CDC27, CDC37, CDC42, CDC42BPA, CDC42BPB, CDCP1, CDH11, CDH13, CDH17, CDH2, CDH5, CDH7, CDK17, CDK19, CDK2, CDK5, CELSR1, CETN3, CFL2, CGREF1, CHAD, CHADL, CHD5, CHDH, CHM, CHMP1A, CHMP1B, CHMP2A, CHMP2B, CHMP3, CHMP4B, CHMP4C, CHMP5, CHMP6, CHP1, CHST3, CHST4, CHST6, CHSY1, CIAPIN1, CIB1, CILP2, CISD2, CKAP5, CKB, CKM

Column: table_s1_jbmr_r1_ziae168.pdf-7-CLASP1
Genes (71): CERT1, CLASP2, CLCC1, CLDND1, CLEC3A, CLEC3B, CLIC2, CLIC3, CLIC4, CLINT1, CLIP1, CLMP, CLN5, CLTA, CLTB, CLTC, CLTCL1, CLU, CLUH, CMPK1, CMTM4, CNBP, CNDP2, CNMD, CNN2, CNN3, CNNM4, CNOT1, CNOT10, CNOT2, CNOT9, CNP, CNPY2, COBLL1, COG1, COG3, COG5, COL10A1, COL11A1, COL12A1, COL14A1, COL15A1, COL1A1, COL1A2, COL22A1, COL27A1, COL2A1, COL3A1, COL4A1, COL4A2, COL5A1, COL5A2, COL6A1, COL6A2, COL6A3, COL9A1, COL9A3, COLEC12, COLGALT1, COMP, COMT, COPA, COPB1, COPB2, COPE, COPG1, COPG2, COPS2, COPS3, COPS4, COPS7A

Column: table_s1_jbmr_r1_ziae168.pdf-8-COPS7B
Genes (69): COPZ1, COQ3, COQ5, COQ6, CORO1B, CORO1C, COX16, COX4I1, COX5A, COX6A1, COX7C, CPAMD8, CPD, CPM, CPN1, CPNE1, CPNE2, CPNE3, CPNE8, CPPED1, CPQ, CPT1A, CPT2, CPZ, CRELD1, CRELD2, CREM, CRISPLD2, CRK, CRNKL1, CRTAP, CRYL1, CRYM, CRYZ, CS, CSDE1, CSE1L, CSF1R, CSGALNACT1, CSK, CSNK1A1, CSNK1E, CSNK1G2, CSNK2A1, CSNK2B, CSPG4, CSTA, CSTF3, CTCF, CTDSP1, CTHRC1, CTNNA1, CTNNA2, CTNNB1, CTNND1, CTPS1, CTPS2, CTR9, CTSA, CTSC, CTSD, CTSG, CTSK, CTU2, CUL1, CUL2, CUL3, CUL4B, CUL5

Column: table_s1_jbmr_r1_ziae168.pdf-9-CUL9
Genes (71): ACKR3, CWF19L1, CYB5A, CYB5B, CYBC1, CYCS, CYFIP1, CYFIP2, CYP20A1, CYP51A1, CYP7B1, CYTH1, CYTL1, CZIB, DAAM1, DAAM2, DAD1, DAG1, DAGLA, DAP, DARS1, DBNL, DBT, DCAF8, DCHS1, DCN, DCPS, DCTN1, DCTN2, DCTN3, DCTN6, DCUN1D3, DDB1, DDI2, DDO, DDOST, DDR2, DDX1, DDX10, DDX19B, DDX39B, DDX3X, DDX41, DDX46, DDX5, DDX6, DECR1, DEK, DENND3, DERA, DERL1, DHDH, DHFR, DHODH, DHRS7, DHRS7B, DHX15, DHX36, DIAPH2, DIMT1, DIP2B, DIP2C, DIPK2A, DISP1, DKC1, DLAT, DLD, DLG1, DLG3, DLGAP4, DLST

Column: table_s1_jbmr_r1_ziae168.pdf-10-DMD
Genes (70): DMXL1, DNAJA1, DNAJA2, DNAJA4, DNAJB1, DNAJB11, DNAJC1, DNAJC10, DNAJC13, DNAJC7, DNAJC9, DNASE1L3, DNM1, DNM1L, DNPEP, DOCK1, DOCK11, DOCK7, DOCK8, DOCK9, DOHH, DOP1B, DPAGT1, DPH7, DPM1, DPP10, DPP4, DPP6, DPP8, DPP9, DPYSL2, DPYSL3, DRG1, DRG2, DSG2, DSP, DSTN, DTNA, DVL2, DYNC1H1, DYNC1I2, DYNC1LI1, DYNLRB1, DYRK1A, DYSF, ECE1, ECE2, ECH1, ECI1, ECPAS, EDA2R, EDC4, EDIL3, EEA1, EEF1A1, EEF1A2, EEF1B2, EEF2, EEF2K, EEFSEC, EFCAB14, EFEMP1, EFHD2, EFR3A, EFTUD2, EGFR, EHBP1, EHD3, EHD4, EI24

Column: table_s1_jbmr_r1_ziae168.pdf-11-EIF2A
Genes (70): EIF2AK4, EIF2B1, EIF2B2, EIF2B3, EIF2B4, EIF2D, EIF2S1, EIF2S3, EIF3A, EIF3B, EIF3D, EIF3E, EIF3G, EIF3H, EIF3I, EIF3K, EIF3L, EIF3M, EIF4A2, EIF4G1, EIF4G2, EIF4G3, EIF4H, EIF5, EIF5A, EIF5B, EIF6, ELFN1, ELMO2, ELMO3, ELMOD2, ELOB, ELP2, ELP3, EMB, EMC1, EMC2, EMC7, EMC8, EMILIN1, EML1, EML4, ENAH, ENDOD1, ENG, ENO1, ENO2, ENO3, ENPEP, ENPP1, ENPP2, ENPP3, ENPP4, ENPP6, ENTPD1, ENTPD2, ENTPD5, EPB41, EPB41L1, EPB41L2, EPB41L3, EPB41L5, EPCAM, EPHA2, EPHB1, EPHB2, EPHB3, EPHX1, EPRS1, EPS15L1

Column: table_s1_jbmr_r1_ziae168.pdf-12-EPS8L2
Genes (67): ABRAXAS2, ARB2A, CYRIB, EEIG2, EPYC, ERBB2, ERBIN, ERC1, ERGIC1, ERGIC3, ERLEC1, ERLIN1, ERLIN2, ERMP1, ERO1B, ERP29, ERP44, ESD, ESYT1, ESYT2, ETF1, ETFA, ETFDH, EXOC1, EXOC3, EXOC4, EXOC5, EXOC7, EXOC8, EXOG, EXOSC7, EZR, F12, F13A1, F2, F5, FABP3, FABP4, FABP5, FABP7, FADD, FAF1, FAM120C, FAM135A, FAM171A1, FAM177A1, FAM234A, FAM234B, FAM3C, FAM91A1, FAP, FARP1, FARP2, FARSB, FASN, FAT1, FAT4, FBLN1, FBLN2, FBLN7, FBN1, FBN2, FBN3, NIBAN1, NIBAN2, RIPOR1, TOGARAM1

Column: table_s1_jbmr_r1_ziae168.pdf-13-FBXL2
Genes (67): FBXL20, FBXO3, FBXO44, FCHSD2, FCSK, FDFT1, FDPS, FECH, FERMT2, FGA, FGB, FGD3, FGFR2, FGFR3, FGFRL1, FGG, FH, FHIP2A, FKBP10, FKBP11, FKBP14, FKBP15, FKBP4, FKBP7, FKBP9, FLAD1, FLNB, FLOT2, FLRT2, FLRT3, FLT1, FLVCR2, FMNL2, FN1, FNBP1, FNTA, FNTB, FOCAD, FOLH1, FREM2, FRY, FRZB, FSCN1, FTH1, FTL, FUBP1, FUCA2, FYN, FZD2, FZD7, FZD9, G3BP1, GAA, GAK, GALE, GALK1, GALM, GALNS, GALNT1, GALNT2, GANC, GAPDH, GAPVD1, GAR1, GART, GAS7, LGALS1

Column: table_s1_jbmr_r1_ziae168.pdf-14-GATD3A
Genes (68): GBA2, GBE1, GBF1, GC, GCLM, GCN1, GDE1, GDI1, GDPD5, GEMIN5, GFPT1, GFPT2, GGPS1, GGT5, GID4, GID8, GIPC1, GJA1, GLB1, GLB1L2, GLG1, GLIPR2, GLMP, GLO1, GLOD4, GLRX3, GLT8D1, GLT8D2, GLUD2, GLYR1, GMDS, GMFB, GMPPA, GMPPB, GMPS, GNA11, GNA12, GNA13, GNAI1, GNAI2, GNAL, GNAO1, GNAQ, GNB1, GNB4, GNE, GNG10, GNG12, GNG5, GNG7, GNL2, GNPAT, GNPDA1, GNPNAT1, GNS, GOLGA3, GOLGA7, GOLIM4, GOLM2, GOLPH3, GOPC, GOT1, GOT2, GPC1, GPC4, GPHN, GPI, LOC102724197

Column: table_s1_jbmr_r1_ziae168.pdf-15-GPLD1
Genes (63): GPR107, GPRC5C, GPS1, GPSM2, GPX1, GPX3, GPX7, GPX8, GRB2, GREM1, GRIP1, GRK2, GSK3A, GSN, GSPT2, GSR, GSS, GSTM2, GSTO2, GTPBP1, GTPBP4, GULP1, GUSB, GYG1, GYPC, H2AX, H2AZ2, HABP2, HACL1, HADHA, HADHB, HAPLN1, HAPLN3, HARS1, HAS2, HBB, HBE1, HBS1L, HDAC10, HDHD2, HDHD3, HDLBP, HEATR1, HECTD1, HECTD3, HECTD4, HEPACAM, HERC4, HEXA, HEXB, HGH1, HGS, HHLA2, HIBADH, HIF1AN, HINT2, HIP1, HIP1R, HK1, HK2, HM13, HMBS, MACROH2A2

Column: table_s1_jbmr_r1_ziae168.pdf-16-HMGB3
Genes (71): BPNT2, ELP1, HACL2, HMGCL, HMGCR, HMGCS1, HNRNPA2B1, HNRNPA3, HNRNPH1, HNRNPK, HNRNPR, HNRNPU, HOOK3, HP1BP3, HPCAL1, HPRT1, HPS1, HS1BP3, HS2ST1, HSD17B10, HSD17B12, HSD17B13, HSDL2, HSP90AA1, HSP90AB1, HSP90B1, HSPA12A, HSPA14, HSPA2, HSPA4, HSPA4L, HSPA5, HSPA8, HSPA9, HSPB1, HSPD1, HSPE1, HSPG2, HTRA1, HTRA2, HTRA3, HVCN1, HYAL2, HYCC1, HYI, IAH1, IARS1, IDE, IDH1, IDH2, IFT122, IGF1R, IGF2R, IGSF3, IHH, IKBKG, IL1RAP, IL6ST, ILF2, ILK, IMPA1, IMPDH2, INPP1, INPP4A, INPP5A, INPP5B, INSR, INTS10, INTS11, INTS3, INTS7

Column: table_s1_jbmr_r1_ziae168.pdf-17-IPO11
Genes (68): BLTP1, IPO5, IPO7, IPO9, IQGAP2, IQGAP3, IQSEC1, IRAK2, ISOC1, IST1, ISYNA1, ITCH, ITFG1, ITGA1, ITGA11, ITGA2, ITGA2B, ITGA3, ITGA4, ITGA5, ITGA6, ITGA7, ITGA8, ITGA9, ITGAD, ITGAV, ITGB1, ITGB2, ITGB3, ITGB5, ITGBL1, ITIH2, ITM2B, ITPR1, ITPR2, IVD, JAK1, JAM3, JUP, KANK1, KCNA3, KCNAB2, KCNMA1, KCTD10, KCTD5, KDSR, KIAA0040, KIAA2013, KIDINS220, KIF15, KIF2A, KIF3B, KIF5B, KIRREL1, KLC2, KLHDC4, KNTC1, KPNA6, KPNB1, KRAS, KRIT1, KRT10, KRT13, KRT5, KRT6A, POGLUT2, POGLUT3, VIRMA

Column: table_s1_jbmr_r1_ziae168.pdf-18-KRT75L1
Genes (39): KTN1, L2HGDH, L3HYPDH, LAMA4, LAMB1, LAMC1, LAMP1, LAMP2, LAMTOR1, LAMTOR2, LAMTOR5, LANCL2, LAP3, LARP1B, LARS1, LBR, LCP1, LDHA, LDHB, LGALS3, LGALS8, LGR4, LIFR, LIMS1, LIMS2, LIN7C, LIPC, LLGL1, LLGL2, LMAN1L, LMAN2, LMAN2L, LMBRD1, LMCD1, LMF2, LMNA, LMNB2, LMO7, LNPEP

Column: table_s1_jbmr_r1_ziae168.pdf-20-LY75
Genes (69): LY86, LYPLA1, LYPLA2, LYZ, M6PR, MACF1, MACROH2A1, MAEA, MAGOH, MAGT1, MAMDC2, MAN2A1, MAN2C1, MANF, MAOA, MAP1LC3B, MAP1S, MAP2K1, MAP2K2, MAP2K3, MAP2K4, MAP2K6, MAP3K15, MAP3K5, MAP4K4, MAP4K5, MAPK3, MAPKAP1, MAPRE1, MAPRE2, MARCKS, MARCKSL1, MARF1, MARK3, MARVELD3, MAT1A, MAT2B, MATN1, MATN2, MATN3, MATN4, MBL2, MCC, MCCC2, MCM3, MCM4, MCOLN1, MDH1, MDH2, MDK, ME1, MED23, MED24, MELTF, MEMO1, METAP2, MFAP2, MFAP3, MFAP5, MFGE8, MGAT2, MGLL, MGRN1, MIA3, MIB1, MICU1, MICU2, MIF, TLNRD1

Column: table_s1_jbmr_r1_ziae168.pdf-21-MIM1
Genes (65): MINPP1, MKLN1, MLEC, MME, MMP10, MMP13, MMP16, MMP2, MMP27, MMP9, MMS19, MOB1B, MOB2, MOB4, MOCS3, MOGS, MON2, MPI, MPP1, MPP7, MPST, MPZ, MPZL1, MRAS, MRC2, MRE11, MRI1, MRPL13, MRPS5, MRTO4, MSN, MSRA, MSTO1, MT-CO2, MTA1, MTAP, MTDH, MTHFD1, MTM1, MTMR1, MTMR12, MTOR, MTPAP, MTSS1, MTURN, MUC5B, MUC6, MVB12A, MVB12B, MVD, MVK, MVP, MYBBP1A, MYCBP2, MYH10, MYH11, MYH7B, MYH9, MYL6, MYO10, MYO1A, MYO1B, MYO1C, MYO1D, MYO1E

Column: table_s1_jbmr_r1_ziae168.pdf-22-MYO5A
Genes (67): MYO5C, MYO6, MYO9B, MYOF, NAA15, NAA16, NAA25, NAAA, NAALADL2, NACA, NAE1, NAGA, NAGPA, NANP, NANS, NAP1L1, NAP1L4, NAPA, NAPEPLD, NAPG, NAPRT, NARS1, NAT10, NAXD, NBAS, NBEAL1, NCALD, NCAM1, NCAPD2, NCBP1, NCEH1, NCK1, NCKAP1, NCKIPSD, NCLN, NCSTN, NDEL1, NDFIP1, NDRG1, NDUFA10, NDUFA2, NDUFA8, NDUFA9, NDUFB10, NDUFB3, NDUFB8, NDUFB9, NDUFS1, NDUFS2, NDUFS3, NDUFS4, NDUFS5, NDUFS7, NDUFV2, NECTIN1, NEDD4, NEDD4L, NEK6, NEK9, NF1, NF2, NFIA, NFIC, NFIX, NGEF, NGFR, NUCLEOLIN

Column: table_s1_jbmr_r1_ziae168.pdf-23-NGLY1
Genes (70): NHERF1, NHSL1, NID2, NIF3L1, NINJ1, NINJ2, NIPSNAP1, NIPSNAP2, NIPSNAP3A, NMT2, NNT, NOC3L, NOD1, NOL11, NOL6, NONO, NOP14, NOP2, NOP56, NOTCH2, NPC1, NPC2, NPEPL1, NPEPPS, NPLOC4, NPM1, NPR2, NPTN, NRAS, NRDC, NRF1, NRK, NRP1, NRP2, NSA2, NSDHL, NSF, NSFL1C, NT5C2, NT5C3B, NT5DC2, NT5DC3, NT5E, NUBP2, NUCB2, NUDC, NUDT16L1, NUDT5, NUMB, NUP107, NUP160, NUP188, NUP205, NUP43, NUP85, NUP93, NUP98, NUTF2, NXN, OARD1, OAT, ODR4, OGDH, OGN, OGT, OLA1, OLFM3, OLFML3, OMP, SLC9A1

Column: table_s1_jbmr_r1_ziae168.pdf-24-OPHN1
Genes (43): ORAI2, ORM1, OSBP, OSBPL9, OSTF1, OSTM1, OTUB1, OXSR1, P3H1, P3H2, P3H3, P3H4, P4HA1, P4HA2, P4HB, PA2G4, PABPC1, PACSIN2, PACSIN3, PAFAH1B1, PAFAH1B2, PAK1IP1, PAK2, PAK4, PALD1, PALLD, PANX3, PAPOLB, PAPSS1, PAPSS2, PARD3, PARG, PARK7, PARP4, PARVA, PARVB, PCBD1, PCBD2, PCBP2, PCDH1, PCDHGC5, PCID2, PCMT1

Column: table_s1_jbmr_r1_ziae168.pdf-25-PCMT1L
Genes (68): PCNA, PCOLCE2, PCYOX1, PDCD10, PDCD5, PDCD6, PDCD6IP, PDCL3, PDE8A, PDGFRA, PDGFRB, PDHA2, PDHB, PDIA3, PDIA4, PDIA5, PDIA6, PDLIM5, PDLIM7, PDPK1, PDS5B, PDXDC1, PDXK, PEBP1, PECAM1, PEF1, PELO, PEPD, PES1, PEX11B, PFDN1, PFDN4, PFDN5, PFKFB3, PFKL, PFKP, PFN2, PGAM1, PGD, PGLS, PGM1, PGM2, PGM3, PGP, PGRMC2, PHB1, PHB2, PHEX, PHGDH, PHKA1, PHKB, PHLDB1, PHOSPHO1, PHPT1, PI15, PI4K2B, PI4KA, PICALM, PIEZO1, PIEZO2, PIGK, PIGR, PIGS, PIGT, PIK3C3, PIK3CA, PIK3R4, PIN1

Column: table_s1_jbmr_r1_ziae168.pdf-26-PIP4K2A
Genes (68): PIP4K2B, PIP4K2C, PIP4P1, PIP5K1C, PITPNA, PITPNB, PKLR, PKN2, PKP4, PLA2G10, PLA2G4A, PLA2R1, PLAA, PLBD2, PLCD1, PLCG1, PLCL2, PLD1, PLEK, PLEKHB2, PLEKHF1, PLEKHH2, PLEKHO2, PLG, PLIN4, PLK1, PLOD1, PLOD2, PLPP1, PLPPR1, PLS3, PLSCR1, PLVAP, PLXNA1, PLXNA4, PLXNB2, PLXNB3, PLXNC1, PLXND1, PM20D1, PMM2, PNPLA7, PODXL, POFUT2, POGLUT1, POLR1A, POLR1B, POLR1C, POLR2B, POLR2C, POLR2E, POLR2H, POLR3A, POLR3B, POLR3H, PON2, POP1, POR, POSTN, PPA1, PPCS, PPFIBP1, PPIA, PPIB, PPIC, PPID, PPIF, PPIL1

Column: table_s1_jbmr_r1_ziae168.pdf-27-PPIP5K2
Genes (69): PPM1A, PPM1B, PPP1CA, PPP1CB, PPP1R17, PPP1R7, PPP2CA, PPP2R2A, PPP2R5A, PPP2R5C, PPP2R5E, PPP3CA, PPP3CB, PPP3R1, PPP6C, PPP6R2, PPP6R3, PPT1, PPWD1, PRCP, PRDM11, PRDX1, PRDX3, PRDX4, PRDX6, PREB, PRELP, PREP, PREX1, PRKAA1, PRKAB1, PRKACB, PRKAG2, PRKAR1A, PRKAR2A, PRKAR2B, PRKCA, PRKCB, PRKCD, PRKCZ, PRKD1, PRKDC, PRKG1, PRMT1, PRMT5, PROM1, PRP4K, PRPF19, PRPF38A, PRPF6, PRPF8, PRPS1L1, PRPSAP1, PRPSAP2, PRRC1, PSAT1, PSD3, PSEN1, PSMA1, PSMA2, PSMA3, PSMA5, PSMA6, PSMA7, PSMB1, PSMB2, PSMB3, PSMB4, PSMB5

Column: table_s1_jbmr_r1_ziae168.pdf-28-PSMC1
Genes (67): CAVIN1, PSMC2, PSMC3, PSMC5, PSMC6, PSMD1, PSMD10, PSMD11, PSMD12, PSMD13, PSMD14, PSMD2, PSMD3, PSMD5, PSMD6, PSMD7, PSME1, PSME3, PSME4, PSMF1, PSMG1, PSPH, PTEN, PTGES2, PTGES3, PTGFRN, PTGR1, PTH1R, PTK2, PTK7, PTN, PTP4A1, PTPA, PTPN11, PTPN12, PTPN23, PTPN9, PTPRA, PTPRC, PTPRF, PTPRG, PTPRK, PTPRM, PTPRS, PTTG1IP, PUDP, PUM3, PUS1, PUS7, PXDC1, PXDN, PXN, PXYLP1, PYCR3, PYGB, PYGL, QDPR, QSOX2, QTRT2, RAB10, RAB11A, RAB11B, RAB12, RAB14, RAB18, RAB1B, RAB20

Column: table_s1_jbmr_r1_ziae168.pdf-29-RAB21
Genes (70): RAB22A, RAB23, RAB27A, RAB28, RAB2A, RAB31, RAB32, RAB34, RAB35, RAB39B, RAB3A, RAB3GAP1, RAB3GAP2, RAB3IP, RAB43, RAB5A, RAB5C, RAB6A, RAB7A, RAB8A, RAB8B, RAB9A, RABGAP1, RABGGTB, RAC1, RACK1, RAD21, RAD23A, RAD50, RALA, RALB, RALGAPB, RAN, RANBP10, RANBP9, RANGAP1, RAP1A, RAP1B, RAP1GDS1, RAP2A, RAP2B, RAPGEF1, RAPGEF2, RAPGEF6, RAPH1, RARS1, RASA1, RASA2, RASA3, RBP4, RCC2, RCN1, RDH11, RDH14, RDX, REEP5, RELL1, RFC3, RFTN1, RFTN2, RHBDF1, RHOC, RHOG, RHOT1, RIC1, RIC8A, RIC8B, RICTOR, RINT1, RIOX1

Column: table_s1_jbmr_r1_ziae168.pdf-30-RLBP1
Genes (71): RNF13, RNF130, RNH1, RNPEP, ROCK1, ROCK2, ROR2, RP2, RPA1, RPAP1, RPF1, RPF2, RPL10, RPL10A, RPL11, RPL12, RPL13, RPL14, RPL15, RPL18A, RPL19, RPL21, RPL22, RPL22L1, RPL23, RPL23A, RPL24, RPL26L1, RPL27, RPL27A, RPL3, RPL30, RPL31, RPL32, RPL34, RPL35, RPL35A, RPL36, RPL36A, RPL37, RPL37A, RPL4, RPL5, RPL6, RPL7, RPL7A, RPL8, RPL9, RPLP0, RPLP2, RPN2, RPS10, RPS11, RPS12, RPS13, RPS14, RPS15, RPS15A, RPS16, RPS17, RPS2, RPS20, RPS21, RPS23, RPS24, RPS26, RPS27, RPS27A, RPS28, RPS29, RPS3

Column: table_s1_jbmr_r1_ziae168.pdf-31-RPS3A
Genes (71): RPS4X, RPS6, RPS6KA3, RPS6KB1, RPS7, RPS8, RPSA, RPTOR, RRAGC, RRAS, RRBP1, RRM1, RRP12, RRP1B, RSL1D1, RSPRY1, RSU1, RTCA, RTCB, RTKN, RUVBL1, RYK, S100A10, S100A11, S100A6, SACM1L, SAMD4A, SAMM50, SAR1A, SARS1, SBDS, SBF1, SBF2, SCAI, SCAMP1, SCAMP2, SCARB1, SCARB2, SCARF2, SCCPDH, SCD, SCIN, SCPEP1, SCRIB, SCRN1, SCRN3, SDAD1, SDC1, SDC2, SDC4, SDCBP, SDHA, SDHB, SDK2, SEC11A, SEC11C, SEC13, SEC14L1, SEC16A, SEC22B, SEC23A, SEC23IP, SEC24A, SEC24B, SEC24C, SEC24D, SEC31A, SEC61A1, SEC61B, SEC62, SEC63

Column: table_s1_jbmr_r1_ziae168.pdf-32-SEH1L
Genes (68): SEL1L, SELENBP1, SELENOF, SELENOM, SEPSECS, SEPTIN11, SEPTIN2, SEPTIN5, SEPTIN7, SEPTIN9, SERINC1, SERINC3, SERINC5, SERPINB10, SERPINB2, SERPINC1, SERPIND1, SERPINE2, SERPINF1, SERPINH1, SESN3, SET, SF3B1, SF3B3, SFN, SFRP1, SFRP5, SGCB, SGCD, SGTA, SH3BGRL, SH3BGRL3, SH3BP4, SH3GL1, SH3GLB1, SH3KBP1, SH3PXD2A, SH3PXD2B, SHC1, SHKBP1, SHMT1, SHOC2, SIDT1, SIDT2, SIK3, SIRPA, SIRT2, SKIC2, SKIC8, SKP1, SLC12A2, SLC12A4, SLC12A5, SLC12A7, SLC13A5, SLC15A4, SLC16A10, SLC16A3, SLC1A2, SLC1A4, SLC20A1, SLC20A2, SLC25A12, SLC25A13, SLC25A24, SLC25A3, SLC25A6, SLC26A2

Column: table_s1_jbmr_r1_ziae168.pdf-33-SLC26A5
Genes (71): NHERF2, SLC27A4, SLC29A1, SLC2A1, SLC2A13, SLC2A3, SLC30A1, SLC31A1, SLC35B2, SLC35F6, SLC37A4, SLC38A10, SLC38A2, SLC38A3, SLC38A7, SLC40A1, SLC43A3, SLC44A1, SLC44A5, SLC4A1, SLC4A2, SLC4A7, SLC5A3, SLC6A9, SLC7A1, SLC7A3, SLC7A5, SLCO2A1, SLCO2B1, SLIT2, SLIT3, SLK, SMAD5, SMARCA4, SMARCA5, SMARCC2, SMARCD2, SMC2, SMC4, SMG5, SMG6, SMO, SMPD1, SMPD3, SMS, SMYD5, SNAP23, SNF8, SNRNP200, SNRPD2, SNRPD3, SNTA1, SNTB1, SNTB2, SNX1, SNX11, SNX18, SNX2, SNX27, SNX32, SNX4, SNX5, SNX7, SNX8, SORCS2, SORT1, SPAG1, SPAG9, SPARC, SPCS3, SPG11

Column: table_s1_jbmr_r1_ziae168.pdf-34-SPINK5
Genes (70): SPINT1, SPP2, SPPL2A, SPR, SPRYD3, SPRYD7, SPTAN1, SPTBN1, SPTLC1, SPTLC2, SRBD1, SRC, SRGAP1, SRGAP2, SRGAP3, SRI, SRL, SRM, SRP54, SRP68, SRP72, SRPK1, SRPRA, SRPRB, SRPX, SRSF1, SRSF3, SRSF6, SSB, SSR1, SSRP1, ST13, STAM, STAM2, STAMBP, STARD3, STARD4, STAT1, STAT3, STAT5A, STEAP2, STIM1, STIP1, STK11IP, STK26, STK38, STK38L, STK4, STOM, STOML2, STRAP, STRIP1, STRN, STRN3, STT3A, STT3B, STUB1, STX12, STX18, STX2, STX7, STX8, STXBP1, STXBP3, SUB1, SUGT1, SULT1E1, SUN2, SURF4, SWAP70

Column: table_s1_jbmr_r1_ziae168.pdf-35-SYDE1
Genes (69): CEMIP2, ELOC, MEAK7, SLC38A12, SYNCRIP, SYP, SYPL2, SYT2, TAF2, TAGLN2, TALDO1, TANC2, TAOK1, TAOK3, TARS1, TARS3, TBC1D1, TBC1D10A, TBC1D15, TBC1D4, TBC1D9B, TBCA, TBCD, TBL2, TBL3, TBPL1, TCF25, TCIRG1, TCN2, TCP1, TCTN2, TENM3, TENM4, TF, TFCP2, TFG, TFRC, TGFB2, TGFBI, TGFBR2, TGM2, TGM3, THBS1, THBS2, THBS4, THOC2, THOP1, THUMPD3, THY1, TIGAR, TIMM44, TIMP2, TIMP3, TIMP4, TJP1, TKTL1, TLL2, TLN1, TLN2, TM9SF2, TM9SF3, TM9SF4, TMED10, TMED2, TMED5, TMED7, TMEM119, TMEM132A, TMEM175

Column: table_s1_jbmr_r1_ziae168.pdf-36-TMEM206
Genes (68): CDC50A, PIP4P2, TMEM214, TMEM230, TMEM33, TMEM43, TMEM67, TMEM87B, TMEM94, TMLHE, TMOD3, TMX2, TMX3, TMX4, TNC, TNFAIP2, TNFAIP8, TNFRSF10B, TNIK, TNMD, TNN, TNPO1, TNPO3, TNS1, TNS2, TNS3, TOLLIP, TOM1, TOM1L2, TOP1, TOP2A, TOP2B, TPD52L2, TPI1, TPM1, TPM2, TPM3, TPM4, TPP1, TPP2, TPRG1L, TPT1, TPTE, TRA2A, TRAPPC11, TRAPPC12, TRAPPC2L, TRAPPC3, TRAPPC4, TRAPPC6A, TRAPPC9, TRIM25, TRIM47, TRIO, TRIP12, TRIP13, TRMT6, TRNT1, TRPV4, TRRAP, TSC2, TSN, TSNAX, TSPAN14, TSPAN3, TSPAN4, TSPAN6, TSPAN7

Column: table_s1_jbmr_r1_ziae168.pdf-37-TSTA3
Genes (69): BLTP3B, SKIC3, TTC27, TTC39B, TTC7A, TTC7B, TTLL12, TTN, TTR, TTYH3, TUBGCP3, TUFM, TWF1, TXN, TXNDC5, TXNL1, TXNRD3, UAP1, UAP1L1, UBA5, UBA52, UBA6, UBE2D3, UBE2H, UBE2K, UBE2L3, UBE2M, UBE2N, UBE2O, UBE2V2, UBE3B, UBE4A, UBE4B, UBL3, UBR1, UBR4, UBR5, UBTD2, UCHL1, UCHL5, UEVLD, UFL1, UFSP2, UGDH, UGGT1, UGGT2, UGP2, UNC13D, UNC45A, UNC5B, UNC5C, UPF1, UPF2, UQCR10, UQCRB, UQCRC1, UQCRC2, UQCRFS1, UQCRHL, URB1, USE1, USO1, USP10, USP14, USP24, USP3, USP34, USP39, USP4

Column: table_s1_jbmr_r1_ziae168.pdf-38-USP46
Genes (69): USP47, USP5, USP6NL, USP7, USP8, USP9Y, UTP15, UTP20, UTRN, VAC14, VAMP3, VANGL1, VANGL2, VAPA, VASN, VAT1, VAT1L, VAV2, VAV3, VCAN, VCL, VCP, VDAC1, VDAC2, VDAC3, VILL, VIM, VIT, VMO1, VPS11, VPS13A, VPS13B, VPS13C, VPS16, VPS18, VPS26A, VPS26B, VPS29, VPS33A, VPS33B, VPS35, VPS36, VPS37B, VPS37C, VPS39, VPS41, VPS45, VPS4A, VPS4B, VPS53, VPS8, VRK1, VSIG10L, VSTM4, VTA1, VTI1B, VTN, WARS1, WASF2, WASHC4, WASHC5, WASL, WDFY1, WDFY3, WDR1, WDR11, WDR12, WDR20, WDR26

Column: table_s1_jbmr_r1_ziae168.pdf-39-WDR44
Genes (41): WDR45, WDR48, WDR5B, WDR7, WDR77, WDR81, WFS1, WLS, WNK4, WNT5A, WNT5B, WWC3, WWOX, WWP2, XPNPEP1, XPO1, XPO5, XPO6, XPO7, XPOT, XYLB, XYLT1, YARS1, YKT6, YME1L1, YPEL5, YTHDF3, YWHAE, YWHAG, YWHAH, YWHAQ, YWHAZ, ZDHHC14, ZDHHC18, ZDHHC20, ZDHHC8, ZDHHC9, ZMPSTE24, ZPR1, ZW10, ZZEF1

Column: table_s2_jbmr_r1_ziae168.pdf-0-Gene
Genes (40): A2M, A2ML1, ABCC4, ABCD3, ACAA2, ACAP2, ACO2, ACP2, ACTN2, ACY1, ACYP2, ADAMTS3, ADD1, ADSL, ADSS2, AFP, AGA, AHCY, AIMP1, ALB, ALDH7A1, ALDOA, AMDHD2, ANAPC5, ANP32E, ANTXRL, ANXA8L1, AOX1, AP1B1, AP2S1, APEH, APOA1, AQP1, ARF5, ARFGAP2, ARHGDIA, ARPC1A, ARSB, ASAH1, NAXE

Column: table_s2_jbmr_r1_ziae168.pdf-1-ATL2
Genes (50): ATP5MG, ATP5PB, ATP5PD, ATP6V1C1, ATP9A, BABAM1, BBOX1, BHMT2, BLMH, C1QBP, CALR, CAMK4, CAPN6, CAT, CAV1, CCDC88A, CD109, CD47, CDH11, CDH5, CELSR1, CFL2, CHAD, CKM, CLDND1, CLEC3A, CLEC3B, CLN5, CLUH, CNMD, CNPY2, COG5, COL10A1, COL11A1, COL12A1, COL15A1, COL1A1, COL27A1, COL3A1, COL4A1, COL4A2, COL5A1, COL5A2, COL9A3, COMP, COPB2, COPE, COQ5, CORO1B, QNG1

Column: table_s2_jbmr_r1_ziae168.pdf-2-COX5A
Genes (49): CPAMD8, CPNE1, CPNE8, CPQ, CREM, CS, CTNNA2, CTSA, CTSC, CTSD, CYCS, CYP7B1, CYTH1, CZIB, DAD1, DAP, DBNL, DBT, DCHS1, DDX10, DDX6, DECR1, DKC1, DLD, DLST, DNPEP, DOHH, DPP6, DRG1, DSP, DYNC1I2, ECE1, ECH1, EEF2K, EHD4, EIF3I, EIF6, ELMO3, ELP2, EML1, EML4, ENO3, ENPP2, ERBB2, ERGIC3, ESYT2, ETF1, EXOC3, FABP4

Column: table_s2_jbmr_r1_ziae168.pdf-3-FABP7
Genes (48): EEIG2, FAM135A, FAM177A1, FAM91A1, FAT4, FBLN1, FBXL2, FBXL20, FGD3, FGG, FKBP7, FLVCR2, FN1, FOCAD, FTH1, FTL, FUCA2, G3BP1, GAA, GAK, GALNS, GATD3, GBE1, GC, GGPS1, GIPC1, GLB1, GLIPR2, GLMP, GLO1, GLRX3, GNA12, GNA13, GNAQ, GNG5, GNPDA1, GNS, GOLPH3, GOT1, GOT2, GPI, GPSM2, GSR, GSTM2, GULP1, GUSB, H2AX, H2AZ2

Column: table_s2_jbmr_r1_ziae168.pdf-4-H4-VII
Genes (42): BPNT2, ELP1, HAPLN1, HBE1, HDHD2, HDHD3, HECTD1, HEXA, HEXB, HHLA2, HIBADH, HMGCL, HMGCS1, HNRNPA2B1, HNRNPH1, HP1BP3, HSD17B12, HSPE1, HSPG2, ISYNA1, ITGA2B, ITGA5, ITGBL1, ITIH2, IVD, JUP, KLHDC4, KRT5, L2HGDH, LAMA4, LAMB1, LAMC1, LAMTOR5, LAP3, LARP1B, LARS1, LCP1, LDHA, LDHB, LIPC, LMNA, LMNB2

Column: table_s2_jbmr_r1_ziae168.pdf-5-LOC418170
Genes (39): LOX, LOXL1, LOXL2, LOXL3, LRRC59, LTA4H, LTN1, LY86, LYZ, MACROH2A1, MAN2A1, MAN2C1, MANF, MAP2K6, MAP4K5, MARCKSL1, MARF1, MARK3, MARVELD3, MCM4, MCOLN1, MDH1, MDH2, MED24, MFAP3, MGRN1, MMP10, MMP13, MMP2, MMP9, MOB2, MRE11, MSTO1, NACA, NAGA, NAT10, NAXD, NCK1, NCLN

Column: table_s2_jbmr_r1_ziae168.pdf-6-NGLY1
Genes (38): NID2, NIF3L1, NMT2, NONO, NPC2, NPEPL1, NPEPPS, NPM1, NRF1, NUP188, NUP205, NUP93, OAT, OLFML3, ORM1, P3H2, PAFAH1B2, PALLD, PANX3, PDCD6, PDCL3, PDHA2, PDIA4, PDLIM5, PDXDC1, PEPD, PFDN1, PFKFB3, PGD, PIGR, PIGT, PIK3C3, PIN1, PIP4K2A, PIP4K2B, PKLR, PLAA, PLK1

Column: table_s2_jbmr_r1_ziae168.pdf-7-PLOD2
Genes (51): PLSCR1, POLR2E, POLR2H, POLR3A, POR, PPIB, PPP6R2, PPT1, PRCP, PRDX3, PRDX4, PREB, PRELP, PREP, PRKCZ, PRPS1L1, PRPSAP1, PRPSAP2, PSMA1, PSMA2, PSMA3, PSMA5, PSMA6, PSMA7, PSMB1, PSMB2, PSMB3, PSMB4, PSMB5, PSMF1, PSMG1, PTN, PTPN12, PYCR3, RAB18, RAB21, RAB22A, RAB27A, RAB31, RAB3GAP2, RAB43, RAB5C, RAB8B, RACK1, RAD21, RAD23A, RAN, RAP2B, RBP4, RDH14, RIC8B

Column: table_s2_jbmr_r1_ziae168.pdf-8-RNH1
Genes (51): RPA1, RPL10A, RPL11, RPL13, RPL22, RPL23, RPL23A, RPL27, RPL27A, RPL3, RPL34, RPL35A, RPL37, RPL5, RPL7, RPLP2, RPS10, RPS11, RPS12, RPS14, RPS15A, RPS16, RPS20, RPS26, RPSA, RTCA, SCAMP1, SCAMP2, SCPEP1, SEC14L1, SEC16A, SERINC5, SERPINB2, SERPINC1, SERPINE2, SERPINF1, SET, SFN, SH3PXD2B, SHMT1, SIK3, SLC13A5, SLC16A10, SLC25A13, SLC25A3, SLC25A6, SLC29A1, SLIT2, SLIT3, SNRPD2, SPARC

Column: table_s2_jbmr_r1_ziae168.pdf-9-SPINK5
Genes (52): SPP2, SRBD1, SRC, SRGAP1, SRGAP3, SRL, SRPK1, STK38L, STRN3, STXBP3, SUB1, SURF4, SYPL2, TAF2, TALDO1, TANC2, TBC1D4, TBCA, TCF25, TF, TFCP2, TFG, TFRC, TGFBI, TGM3, THBS1, THBS2, THBS4, THOP1, TIMP2, TIMP4, TKTL1, TM9SF4, TMED5, TMEM230, TMEM67, TMLHE, TNC, TNMD, TNN, TOP1, TOP2B, TPI1, TPM2, TPM4, TRAPPC4, TRIP13, TRMT6, TRNT1, TSNAX, TTC27, TTC7B

Column: table_s2_jbmr_r1_ziae168.pdf-10-TTR
Genes (23): TXNDC5, UBE2L3, UCHL5, UFL1, UGDH, UGP2, UNC5C, UQCRC2, UTP15, VAPA, VAT1, VDAC3, VIT, VMO1, VPS8, VTA1, WDR26, WDR45, WDR77, WNT5A, XPNPEP1, YPEL5, YWHAG

Column: table_s3_jbmr_r1_ziae168.pdf-0-Unnamed_0
Genes (24): ACAA2, ACY1, ADAMTS3, AFP, AGA, AHCY, AIMP1, ALB, ANAPC5, ANP32E, APEH, ARF5, ARFGAP2, BABAM1, BBOX1, BLMH, C1QBP, CALR, CAT, CD109, CD47, CKM, CLEC3B, CNPY2

Column: table_s3_jbmr_r1_ziae168.pdf-1-COL12A1
Genes (31): COL5A1, COL9A3, COMP, CPAMD8, CPQ, CTSA, CTSC, CYCS, CYP7B1, CZIB, DECR1, DLD, DNPEP, EIF6, ELP2, ENPP2, FABP7, FBXL2, FGD3, FN1, GAK, GALNS, GC, GOT1, GOT2, GSR, GUSB, H2AX, H2AZ2, HDHD3, HEXA
